Paper: PMC5928619
Source: Rummagene, which extracts columns of genes from supplementary tables. Genes are given as human symbols even where the study used another organism, and not in the table's order.

Column: mmr-17-05-6425.nxml--A_The_top_10_upregulated_differentially_expressed_genes
Caption: criteria. The top 10 upregulated DEGs and top 10 downregulated DEGs are listed in **Table I**  Top ten upregulated and downregulated differentially expressed genes between bladder cancer and normal tissuesGene symbolDPP3PAFAH1B3TFPTRANGAP1IGFBP3PVRL4SEC61A1MTFP1ESRP1ABRACLB, The top 10 downregulated differentially expressed genesSCARA5LINC01082OLFML1TMEM100MIR100HGCFDSLIT2PRDM6MRGPRFLRFN5
Genes (18): ABRACL, CFD, DPP3, ESRP1, IGFBP3, LRFN5, MRGPRF, MTFP1, NECTIN4, OLFML1, PAFAH1B3, PRDM6, RANGAP1, SCARA5, SEC61A1, SLIT2, TFPT, TMEM100
